Source: Rummagene, which extracts columns of genes from supplementary tables. Genes are given as human symbols even where the study used another organism, and not in the table's order.

Genes (5): ACTB COL10A1 COL1A1 COL2A1 RUNX2
Column: pone.0213483.s001.docx-0-Target_reference_gene
Caption: all corrected for housekeeping gene ACTB (β-actin) (Hs99999903_m1). Primer specifications have been provided in **S1 Table**  Primer specifications.RT-qPCR was performed according to the manufacturer’s protocol (technical duplicates) using TaqMan Gene Expression Assays (Applied Biosystems). Thermofisher does not provide primer sequences.(DOCX)  Click here for additional data file

Paper: PMC6449021
